Paper: PMC8478413
Gene lists read by software from the paper's tables and supplementary files (Rummagene). Names were converted to human gene symbols, whatever the organism studied; row order is not kept.

Column: elife-66406-fig5-data1.xlsx-Sheet1-TargetGene; elife-66406-supp3.xlsx-EndogenousGeneActivFig_5-TargetGene
Caption: Raw data used for panel B
Genes (5): CD9 EGFR IFNG IMPACT TMEM107
